Paper: PMC8751642
Gene lists read by software from the paper's tables and supplementary files (Rummagene). Names were converted to human gene symbols, whatever the organism studied; row order is not kept.

Column: pr1c00783_si_002.xlsx-SI_Table_3-Unnamed_4
Genes (259): A2M, ABAT, ABR, ACSL5, ACSS2, ADGRF1, AEBP2, AFG3L2, AGR2, APOO, ARFIP1, ARFRP1, ARHGAP32, ASH2L, ATG9A, ATPAF2, BANF1, BCL7C, C2CD2L, C3, C5, CAPN1, CAST, CCNA2, CDCA2, CDCA7, CDK1, CENPH, CERT1, CFAP20, CGAS, CHD6, CHRNB3, CHSY1, CHTF8, CKAP4, CLUH, CNBP, COBLL1, CPSF3, CRKL, CTCF, CTSL, CXADR, CYCS, CYP1B1, CYTH3, DAB2IP, DDX60, DDX60L, DLGAP4, DPM3, DSEL, EHHADH, EIF2AK2, EIF4E2, ELOA, EMC1, ENO2, ENY2, EPCAM, ERC1, ERH, ERICH1, ERMP1, FAIM, FBLN1, FBXO28, FGB, FGG, FIS1, FN1, GART, GC, GINS1, GNL2, GPX1, H1-2, H3-7, HARS1, HELZ2, HERC5, HNRNPH2, IFI27, IFI44, IFI44L, IFIH1, IFIT1, IFIT2, IFIT3, IFRD2, IFT22, IFT25, INAVA, INHBA, INTS9, ISG20, ITGAV, ITGB4, JMY, KIAA1217, KIFBP, LAMA3, LAP3, LUM, LYRM7, MAFK, MANEAL, MAPRE1, MCEE, MECR, MED14, MGAM2, MMGT1, MMP14, MPLKIP, MRPL17, MRPL27, MRPL47, MRPL50, MRPS7, MTX1, MX1, MX2, MYD88, NDRG1, NDUFA12, NDUFA5, NFIC, NFKBIB, NFYA, NPC2, NRBP1, NT5C3A, NUB1, NUDT18, OARD1, OAS1, OAS2, OAS3, OASL, OGDH, OSTC, P4HA1, PACSIN2, PAK4, PARP10, PARP12, PARP14, PARP9, PC, PCSK9, PCYT1A, PEX14, PFKFB3, PHYHIP, PICK1, PIGR, PIK3AP1, PLG, PLXNB2, PML, PNKD, POLD3, PPP2R5E, PSAP, PSMA2, PUS3, PUS7L, QSOX1, RAB15, RBM3, RCN1, RHOA, RIGI, RNF113A, RNF126, RNF213, RNF41, RPE, RPL22L1, RPS24, RRM2, RRP1B, RSAD2, S100A11, S100A16, S100A6, SAMD9, SAMHD1, SDHB, SEC24C, SERPINB9, SERPINF1, SGMS1, SH3BGRL2, SHKBP1, SLC39A14, SLC3A2, SMDT1, SMG5, SNCG, SNRPA, SNRPC, SNRPD3, SNX6, SP110, SP2, SPP2, SPTAN1, SRP68, STAT1, SUN2, SVIP, TAF5, TAP2, TBL3, TEX264, THBS1, THBS4, TIMELESS, TIMM10, TIMM13, TMEM168, TMEM222, TNFAIP8, TNFRSF21, TNFSF10, TNPO2, TRAFD1, TRIM13, TRIM21, TRPV4, TSC22D1, TSC22D2, TSKU, TTC21B, TUT4, TYMP, U2AF2, UBE2I, UBE2L6, ULK3, UQCRH, USP48, VAMP8, VCPIP1, VNN2, VPS52, VPS8, WRN, XRN1, ZCCHC2, ZFP36L2, ZNF217, ZNF428, ZNFX1, ZRANB2, ZSCAN18
